Gene lists read by software from the paper's tables and supplementary files (Rummagene). Names were converted to human gene symbols, whatever the organism studied; row order is not kept.

Genes (13): ADAMTS12, AKAP12, BDKRB2, CALHM5, COL5A3, CREB5, FGFRL1, KCTD20, KLHL3, LRRC15, RGS5, SERPINB9, SESN3
Column: ijms-18-02396.nxml--Gene_Symbol; ijms-18-02396.nxml--Accession
Caption: expressed in the same direction in RA synovial tissues more consistently. As shown in **Table 3**  Analysis of 13 candidate genes in RA related arrays in Gene Expression Omnibus (GEO) datasetsSpecimenNumbers5/5Up-regulated mRNABDKRB2CREB5FGFRL1LRRC15SESN3Down-regulated mRNAADAMTS12AKAP12COL5A3FAM26EKCTD20KLHL3RGS5SERPINB9

Paper: PMC5713364
